Paper: PMC11554259
Source: Rummagene, which extracts columns of genes from supplementary tables. Genes are given as human symbols even where the study used another organism, and not in the table's order.

Column: biolopen-13-061729-s1.pdf-0-Name
Genes (11): SOX2 SYP FOXA2 NKX2-1 ACTB SCGB3A2 TP63 CFTR MUC5AC FOXJ1 SOX9
